Paper: PMC9407681
Source: Rummagene, which extracts columns of genes from supplementary tables. Genes are given as human symbols even where the study used another organism, and not in the table's order.

Column: Table1.XLSX-Table_S1-Table_S1_Novel_and_known_variants_by_gene; Table1.XLSX-Table_S3-Table_S3_Variants_classifications_by_genes; Table1.XLSX-Table_S4-Table_S4_Variants_pathogencity_as_predicted_by_PolyPhen_Score_by_gene; Table3.XLSX-Table_S1-Table_S1_Novel_and_known_variants_by_gene; Table3.XLSX-Table_S3-Table_S3_Variants_classifications_by_genes; and 1 more
Caption: Click here for additional data file
Genes (102): OCRL, GRHPR, BSND, AVPR2, LPIN1, COL4A3, GLIS2, FRAS1, COL4A4, PTPRO, FXYD6-FXYD2, B9D2, DNASE1L3, CLCN5, SLC7A9, USF2, PKD1, RLIG1, SLC5A1, SHPK, NHERF1, UMOD, SLC4A1, LMX1B, WT1, ATP6V1B1, FREM2, TMEM67, SOX17, UPK3A, MKS1, HNRNPH2, NEK8, SLC5A2, ACE, TTC21B, FXYD2, CDC5L, ACTN4, NR3C2, PAX2, NPHS1, APRT, HPSE2, SLC4A4, SCNN1B, LAMB2, HNF1B, KCNJ1, PKHD1, CTNS, SLC3A1, SMARCAL1, TMEM237, PREPL, INVS, SALL1, PDSS2, WNK4, CEP290, CCNQ, GLA, INF2, ATP6V0A4, SCNN1A, FAN1, TRPC6, RET, NPHS2, XDH, NPHP1, BICC1, PLCE1, SLC12A3, CLDN16, B9D1, CC2D2A, COL4A5, AXDND1, CD2AP, GSN, SLC12A1, MYO1E, CPLANE1, CA2, TCTN2, AGXT, NPHP4, NPHP3, COL4A6, IQCB1, COQ2, TMEM231, WNK1, TMEM216, SCARB2, NFIA, CHST5, GATA3, PKD2, EPN2, RPGRIP1L

Column: Table3.XLSX-Table_S5-Table_S5_Functional_annotation_of_the_significant_Variants
Caption: Click here for additional data file
Genes (13): CLCN5, SLC12A3, BICC1, WNK1, LAMB2, INVS, COL4A6, FRAS1, SLC3A1, ATP6V1B1, CPLANE1, PLCE1, RET

Column: Table2.DOCX-0-gene
Caption: Click here for additional data file
Genes (94): FXYD2, BSND, COL4A6, SLC4A4, GATA3, RPGRIP1L, NPHP3, PDSS2, TMEM67, UMOD, PKD1, SLC5A2, MYO1E, TRPC6, CA2, AVPR2, SCNN1A, XDH, ATP6V0A4, COQ2, FREM2, DNASE1L3, IQCB1, NPHP4, SCNN1B, NFIA, GSN, HPSE2, NHERF1, CLCN5, B9D1, LPIN1, WT1, USF2, TCTN2, CLDN16, UPK3A, INVS, LAMB2, GLIS2, NPHS1, WNK1, COL4A5, SOX17, CDC5L, TMEM231, CPLANE1, GLA, COL4A4, SLC12A1, ATP6V1B1, SLC3A1, WNK4, INF2, SLC12A3, ACTN4, COL4A3, SLC5A1, MKS1, CTNS, ACE, HNF1B, RET, SCARB2, GRHPR, CD2AP, PKD2, B9D2, CC2D2A, PKHD1, NPHS2, NR3C2, CEP290, NEK8, OCRL, PAX2, AGXT, SLC7A9, TTC21B, PTPRO, NPHP1, FRAS1, FAN1, KCNJ1, PLCE1, CCNQ, TMEM216, APRT, SMARCAL1, SLC4A1, BICC1, LMX1B, SALL1, TMEM237
